Source: Rummagene, which extracts columns of genes from supplementary tables. Genes are given as human symbols even where the study used another organism, and not in the table's order.

Genes (15): RETN, GATA3, CD200R1, TNF, CD44, IFNG, PPARG, CCR3, IRF1, ADIPOQ, TBX21, MRC1, LEP, CSF2, IL13
Column: DataSheet1.pdf-2-Target

Genes (8): IL13, CSF2, CCR3, TNF, CD44, MRC1, IRF1, CD200R1
Column: DataSheet1.pdf-5-Unnamed_1

Paper: PMC13754553
